Source: Rummagene, which extracts columns of genes from supplementary tables. Genes are given as human symbols even where the study used another organism, and not in the table's order.

Genes (43): KIF13A KIF2C KIF5B KIF26B STARD9 CENPE KIF2B KIF5C KIF20A KIF9 KIF22 KIF17 KIF23 KIF18B KIF13B KIFC2 KIF20B KIF1A KIF3B KIF14 KIF3C KIF21A KIF11 KIF25 KIF24 KIF5A KIF1B KIF6 KIF7 KIF18A KIF4A KIF1C KIF21B KIF15 KIF12 KIF4B KIF19 KIF3A KIF26A KIF27 KIF2A KIF16B KIFC3
Column: 41467_2021_22254_MOESM4_ESM.xlsx-Kinesin_family_U34_enrichment-Unnamed_3
Caption: Supplementary Data 2

Genes (14): KIF4A GAPDH HMMR NEXN CEP290 MNS1 KIF7 CTU2 ELP3 KIF5B CELSR3 KIF14 CENPE KIF15
Column: 41467_2021_22254_MOESM7_ESM.xlsx-Western_Blot-Unnamed_0
Caption: Supplementary Data 5

Genes (17): GAPDH NEXN KIF15 CELSR3 KIF5B HMMR KIFC3 MNS1 CEP83 ELP3 ELFN2 CTU2 KIF4A KIF14 CEP290 KIF7 CENPE
Column: 41467_2021_22254_MOESM7_ESM.xlsx-RT-PCR_primers-Unnamed_0
Caption: Supplementary Data 5

Genes (362): UTP18 CTCF MFN2 CIAPIN1 NCK1 COQ9 SWAP70 DNAJC8 NUP58 WDR26 TPM3 AURKB SPATS2L DNMT1 ZDHHC5 OTULIN RPL28 NCAPH RALB PGM3 AP3B1 CDC20 PTK7 AFG3L2 CCN1 NECAP2 KIF14 SKIC2 UBE2V2 RSL24D1 TBCD RABGAP1 MOB4 ELP3 CACTIN EIF3L FAT1 RFC1 UBLCP1 DIAPH2 CFDP1 EMC4 PPP1R13L ZNF384 CXCL5 CCDC50 MLF2 BMS1 DCAF7 EIF3E CPSF2 RFC2 ABRACL COMMD3 RSRC2 TTC1 UBE4A KLC2 COL1A2 BCAP31 FNTA UBE2I MAGED1 HDAC1 ARHGEF1 AAAS UTP3 SRSF11 SURF6 MRPS24 MMP14 CA13 KDM3B NOTCH2 YES1 TPM4 RPL27 BPNT2 OSBPL9 MRC2 RHOT2 ABR ACTR10 KIF1C STK10 PDK1 SNRPC IGFBP3 RIF1 PLAU GFUS KIF4A RBM34 NOSIP SDE2 STAT1 XPNPEP1 RBM3 TSEN34 FMR1 ARFGAP2 SMARCB1 MAD1L1 WDR3 VAMP7 MFAP1 RRAS PTPN1 FGF2 THOC5 APPL1 TMEM165 GMDS SUCLG2 OSBPL8 PAK2 BCAT2 LUZP1 FGF1 PDS5A CFAP298 MTOR WDHD1 NVL CBFB ADGRL2 RNASEH2A GBF1 VLDLR EIF3F PUS7 MRPL48 CCDC22 CDC40 SREK1 ARFGAP3 PPP1R11 PBK POLD2 TMX2 MCAT DNAAF5 TAX1BP3 IKBKG ZNF281 CRNKL1 MRPL4 AAMP MYH14 SCAF11 CHMP7 REXO2 RNASEH2C CNOT2 ZFP91 CAPZB DHX16 RPL22 UTP6 RBM17 MPZL1 OGA GSDMD SENP3 PCBD1 RIOK1 WASF2 PACSIN3 TSR2 SKIC3 GALK1 SAMHD1 NMD3 MAPK14 DSG2 RCC2 PLOD2 DNAJC13 DHFR SYNM VIRMA ARFIP2 EXOSC10 SUGT1 HSPA4L AK4 TPD52L2 CTNNA2 CTTNBP2NL HPDL OCRL RNF40 CERS2 SLC2A1 SYAP1 RPL21 RPL7A TSNAX SMC2 INTS3 EXOSC9 MED1 FSD1 GALK2 SMCHD1 CAPZA1 HNRNPL PRSS23 SNX5 YAP1 ERCC2 BABAM1 WBP11 RNF20 DUT POLD1 MKI67 EXOSC2 AP2A2 ARHGEF10 TRA2A TXNDC9 STRN3 MRPL49 AHCTF1 HTATSF1 CCDC93 PSMD14 FADS2 GSPT2 TAB1 CLASP1 TRMT61B RAI14 STK3 LUC7L3 FKBP14 TENM2 THOC2 KRR1 EHD4 PRIM2 SCLY LSM7 APOBEC3B MRPL24 HEBP2 CBS DDX50 PMM2 RPUSD2 LIN7C PRKAR1A NUSAP1 CGGBP1 FN1 PAWR HMGB2 EXOSC8 UBE2V1 RPL37A CALD1 DHX36 MRPL41 TPD52 TLN1 ZC3HAV1 PAPSS2 ADI1 NFATC2IP UBAP2 TENT4B HS1BP3 MLPH AKAP13 EIF2B5 TBL1XR1 ROMO1 ROCK2 ECD NFYB UBE2G2 RBM25 SHMT1 ZRANB2 AURKA NPM3 RAD23A SAMD4A BID TMEM263 EXOSC6 XAB2 THOC6 ELP1 KARS1 RUVBL2 DHX29 SYMPK ACTL6A MFF GMPPA RPL34 CD2AP KIF15 NGDN HDGFL2 MPG CDCA2 NFKB2 RPRD1B NAA35 TAF7 SMNDC1 ARFIP1 ASH2L NDC80 PDE1C PREB PURA VASP PXN WDR18 ABT1 PDS5B NUP155 MYH10 UBE2T PCCA DCUN1D1 LZIC ASH1L VARS1 ACSL4 VRK1 AP3D1 U2SURP GOLGA2 GATAD2B NAP1L4 HGS NCKIPSD ASF1B CPSF1 TYMS EXOSC7 IL1RAP MAT2B PRNP LAMTOR3 GSTO1 PGM2 EED PDLIM2 THOC1 APOOL BZW2 LSG1 BUB1B DOCK7 EEF1E1 LAS1L
Column: 41467_2021_22254_MOESM5_ESM.xlsx-Protein_down_upon_ELP3_depl-name
Caption: Supplementary Data 3

Genes (363): MRPL24 SAMHD1 EEF1E1 POLD2 ZC3HAV1 RPRD1B UBE2V2 GSDMD ASH1L SENP3 SMARCB1 MRPL4 CPSF1 MPZL1 HPDL ARFGAP3 PRNP MYH14 PCBD1 PXN RRAS AP2A2 PAPSS2 CAPZA1 PAWR ELP3 MFN2 SNX5 HTATSF1 ZNF384 MMP14 SMCHD1 REXO2 OGA GMDS ELP1 PLAU MRPL49 HDGFL2 DCAF7 RABGAP1 ARHGEF10 DHX29 KLC3 SRSF11 UTP18 EIF3E MTOR EIF3F CTTNBP2NL FKBP14 LSG1 PGM2 SCLY CTNNA2 TSNAX MAPK14 CCDC22 WDR3 INTS3 APOOL RNF20 ARFIP2 NDC80 IL1RAP KIF4A RAD23A LUZP1 HNRNPL UBE2G2 THOC6 KDM3B RSL24D1 TMEM165 CFDP1 IKBKG ERCC2 EXOSC2 MPG TBL1XR1 RIOK1 RPL7A NFATC2IP NPM3 THOC2 CCDC93 NCKIPSD SKIC3 TPM4 PDPK1 TAB1 PMM2 DHX16 EED HS1BP3 TLN1 RPL27 RHOT2 ASH2L SMNDC1 SNRPC BPNT2 DNAJC8 HDAC1 DUT LAS1L WDHD1 TRMT61B ZFP91 XPNPEP1 RNF40 DHFR ARFIP1 RIF1 DCUN1D1 FAT1 TRA2A POLD1 CDC40 PRIM2 UBE4A ZDHHC5 CBFB RAI14 BCAP31 SKIC2 UTP3 SUGT1 LZIC TBCD GMPPA TENM2 CA13 SURF6 EIF3L ASF1B GSPT2 PRSS23 CDC20 COQ9 YES1 VLDLR PDS5A ADI1 RUVBL2 WDR18 RPL37A RFC2 CTCF DNAJC13 DSG2 NFKB2 RPL21 EHD4 CBS NECAP2 TSEN34 NUP58 MRC2 SAMD4A OCRL NGDN DNAAF5 AAMP FSD1 MYH10 PDE1C OSBPL8 AP3B1 SWAP70 RPL34 NOTCH2 WBP11 CDCA2 CXCL5 OSBPL9 LSM7 EMC4 GSTO1 PSMD14 LUC7L3 EXOSC7 WASHC2A CCN1 LAMTOR3 VIRMA PLOD2 WASF2 NFYB HMGB2 IGFBP3 CACTIN KRR1 SLC2A1 RNASEH2A BUB1B TAX1BP3 AURKB COL1A2 HSPA4L APPL1 CCDC50 RBM17 DIAPH2 TPD52 TXNDC9 UBAP2 STAT1 NVL EIF2B5 RBM34 PACSIN3 SCAF11 CLASP1 MOB4 CPSF2 VAMP7 CERS2 PDS5B MRPL41 STK3 PPP1R11 STRN3 TSR2 MAGED1 BZW2 RSRC2 AAAS UTP6 GALK2 U2SURP BMS1 NCAPH DNMT1 DHX36 PAK2 GALK1 TAF7 CFAP298 PRKAR1A PREB GATAD2B SREK1 PUS7 RBM25 PTK7 AP3D1 TPD52L2 BCAT2 MFF NOSIP TPM3 VASP SYAP1 EXOSC6 ACTL6A PGM3 MLF2 FNTA PPP1R13L TENT4B UBE2T ROCK2 THOC5 CHMP7 ROMO1 NUP155 SMC2 SUCLG2 FGF2 SYNM WDR26 AHCTF1 EXOSC8 CAPZB UBE2I HGS ABRACL TTC1 SYMPK RPL28 RBM3 NAA35 MAT2B MCAT VRK1 ZNF281 YAP1 ARHGEF1 NAP1L4 KIF1C UBLCP1 PURA OTULIN ADGRL2 PBK MRPL48 THOC1 DOCK7 UBE2V1 RPL22 RFC1 DDX50 XAB2 KARS1 SHMT1 AK4 PTPN1 TMX2 KIF14 SPATS2L CRNKL1 STK10 AKAP13 TYMS COMMD3 MLPH RCC2 FADS2 NUSAP1 CGGBP1 ABT1 FN1 TMEM263 GFUS SDE2 CNOT2 EXOSC10 KIF15 ACTR10 AURKA RNASEH2C HEBP2 LIN7C RALB MRPS24 BABAM1 EXOSC9 BID NCK1 ACSL4 APOBEC3B GBF1 MBD4 MKI67 CALD1 PALS2 FMR1 ECD CD2AP ABR GOLGA2 PCCA PDLIM2 MFAP1 ARFGAP2 NMD3 RPUSD2 FGF1 CIAPIN1 MAD1L1 ZRANB2 AFG3L2
Column: 41467_2021_22254_MOESM5_ESM.xlsx-Protein_down_upon_ELP3_depl-ensembl
Caption: Supplementary Data 3

Paper: PMC8050329
